Paper: PMC10683608
Gene lists read by software from the paper's tables and supplementary files (Rummagene). Names were converted to human gene symbols, whatever the organism studied; row order is not kept.

Column: aging-15-205175-s002.xlsx-Supplementary_Table_1-Supplementary_Table_1_Expression_of_the_differential_genes_in_the_plumbagin_group_compared_with_the_control_group
Caption: mRNAs were identified in the cisplatin plus plumbagin group compared with the control group (**Supplementary Tables 1**)
Genes (142): OLFML3, DCBLD2, SELENOF, MCAM, DRAM1, TNC, NT5C3A, AK6, RHOBTB3, KAT2B, TMEM63A, COL9A3, EPS8, BLNK, DBN1, KREMEN2, KRT79, KCTD14, RPL36A-HNRNPH2, DUSP1, SLC39A8, CDC25B, ALCAM, CPSF1, APCDD1L, PTMS, KRT80, ICAM1, SETD1B, HOXB3, NTSR1, COMMD3-BMI1, CFH, L1CAM, AQP5, SPDEF, FASN, FOXA2, LEMD1, SOD3, PILRB, IQGAP3, PYROXD1, SAT1, SNCG, RNF130, JMJD7, CLEC2B, COL1A1, RARA, HMGCS1, IGFBP3, ARL14, DHRS3, PLK1, PRR12, PROSER3, LANCL2, P2RY11, NPB, KRT23, WDR6, KMT2D, IRS1, FN1, MDK, DDX11, PXDN, STRADA, MICB, RPL39, LIMA1, SCG5, PCSK9, GUCD1, IGF2BP1, FBXL18, GLI3, MDC1, SUMF2, FOXQ1, FBXO28, AKT3, NFIX, PLEC, GPR153, RNF128, NACC1, ARL14EP, PPP1CB, FOXC2, KRT8, ZNF32, CCDC126, TH, VOPP1, CDT1, TAF13, CACNB1, TP53, RFK, AXL, ENG, FBXO4, MYC, VANGL1, ATN1, GSKIP, RPS3A, ARF4, TICRR, FBN1, ZNF142, MT1G, LDLRAD4, SLX4, MARCHF3, PRDM1, ZNF713, MKI67, ORMDL3, RPL17-C18orf32, TCEAL4, DSEL, TNS3, ARL6IP6, IGFBP4, CGRRF1, ZBTB43, HCFC1, STXBP1, BORCS7, NPIPB5, LGALSL, ADGRE5, ZNF584, CDC42SE2, KRT2, DTX4, CCDC137, ANPEP, PCMTD1

Column: aging-15-205175-s002.xlsx-Supplementary_Table_1-Unnamed_1
Caption: mRNAs were identified in the cisplatin plus plumbagin group compared with the control group (**Supplementary Tables 1**)
Genes (150): BORCS7, SLC39A8, SUMF2, NPB, MT-ATP6, TNS3, KRT23, RFK, CDC25B, PLK1, TMEM63A, IGFBP3, MT-CYB, DCBLD2, RNF130, JMJD7, HOXB3, GLI3, DSEL, RHOBTB3, KAT2B, HCFC1, ENG, CLEC2B, RPL39, NTSR1, GSKIP, SLX4, KRT80, CACNB1, LGALSL, ICAM1, FOXA2, TAF13, FN1, MEF2B, PILRB, MKI67, AKT3, PXDN, DTX4, TP53, CPSF1, PTMS, KCTD14, KRT2, MT-ND4L, CCDC126, IGF2BP1, APCDD1L, NACC1, ALCAM, CCDC137, CGRRF1, L1CAM, FOXC2, ARL6IP6, MT-ND4, TH, GUCD1, SPDEF, RPL17-C18orf32, RNF128, MT-CO2, IRS1, NFIX, FBXO4, GPR153, LDLRAD4, P2RY11, ORMDL3, FBXL18, TCEAL4, DDX11, PYROXD1, ZNF584, STRADA, AXL, COL1A1, MT1G, KRT79, MDK, KRT8, AK6, DHRS3, ARL14EP, LANCL2, PRR12, ZNF713, MT-ND2, TICRR, EPS8, RPL36A-HNRNPH2, ANPEP, ADGRE5, DBN1, SELENOF, SCG5, MT-ND1, MDC1, DUSP1, FBXO28, AQP5, SETD1B, ARL14, WDR6, RPS3A, PPP1CB, FOXQ1, ATN1, MICB, SAT1, PRDM1, ZNF142, RARA, VOPP1, BLNK, ARF4, CFH, PCMTD1, NT5C3A, HMGCS1, PCSK9, COL9A3, IQGAP3, IGFBP4, SOD3, KMT2D, NPIPB5, LEMD1, DRAM1, SNCG, OLFML3, FBN1, TNC, MARCHF3, COMMD3-BMI1, CDT1, MCAM, ZNF32, PLEC, KREMEN2, PROSER3, CDC42SE2, VANGL1, FASN, LIMA1, MYC, ZBTB43, STXBP1

Column: aging-15-205175-s002.xlsx-Supplementary_Table_2-Supplementary_Table_2_Expression_of_the_differential_genes_in_the_cisplatin_group_compared_with_the_control_group
Caption: mRNAs were identified in the cisplatin plus plumbagin group compared with the control group (**Supplementary Tables 1**)
Genes (676): ELF5, IL36B, NMRK1, FADS2, FGF2, FUT8, HS3ST1, PDCD2L, MDK, ISM1, ASPN, RARRES1, RNF39, PET117, GJA1, GPR15LG, LCE1B, PRR5-ARHGAP8, SMOC1, SUN3, VAV3, POU3F1, INAFM2, RTKN2, KLK12, APOBEC3G, CTSS, LGALS9C, ASCL2, TMEM45B, SPINK5, PRSS22, TINAGL1, KLK13, EPHX3, PLK1, TSPAN15, CHRNB1, ZNF267, SERPINB12, IL23A, SLC2A1, PCSK9, GLIPR1, SRSF5, RBM12, DEPP1, OLR1, MELTF, AKR1C3, CYP4F22, SCG5, RAB42, ZFAND3, FAM180A, KLK14, TP73, ALOX12B, DNAH17, ST6GALNAC5, DKK1, SPRR1B, STOML1, MUC15, AQP5, FSTL4, ARHGDIB, AZGP1, ACP7, CGB8, BNIP3, E2F1, CXorf49B, KRT77, TM7SF2, S100PBP, LRRN4, DCAF16, FBXO32, LIPN, TMEM229B, KYNU, POF1B, BLACAT1, TIMM10, RHOBTB3, FABP5, NANOS3, SIGIRR, MBNL3, HOPX, SRPX, USP36, RNF225, SMPDL3A, TRIB3, ZC3H12A, CMKLR2, CLEC2B, ZNF689, LGALS9B, MUC20, ODAPH, ADRA1B, ADM, ABCA12, BRWD3, HSPA2, LRRC49, TMEM156, CORO1A, CLTRN, ANO8, NEDD4L, MXD4, GLRX, SOX2, NPNT, SORD, SLC39A8, HK2, RORA, SBSN, CHST11, TNNT2, KRT6C, FXYD5, FAM162A, BPIFC, APOBEC3C, BHLHE41, PAX8, CCNG2, WFDC3, MACC1, ANXA3, TREX2, CHTF18, LAYN, TP63, LCE1D, FSTL1, CX3CL1, HAPLN3, KRT78, POLA2, BMP2, CSF3, LYPD6B, JMJD7, ICAM1, SERPINA1, SLC44A4, FGFR3, CTSC, KRT10, TMEM171, KRT81, SCCPDH, QPCT, KLK11, GSAP, LGALS7, CDSN, DUSP10, AKR1C1, C1orf74, PSCA, FGF5, SLC15A3, ANXA9, BPNT1, H2BC21, ASPRV1, KANSL1L, WNT4, EVA1A, HSD17B2, KRT1, RGS9, PIK3C2B, AEN, PMEPA1, OTUB2, ABCB9, RPTN, ANTXR1, SYT7, SOX9, ROBO4, PLAAT4, NRG4, NFKB2, GPRC5A, EVPLL, IL6R, TIPE3, LGALSL, USP11, GJB6, LDLRAD4, NDRG1, MAPK12, RNF227, DIO2, ATF5, ATP1B3, GDPD2, CD83, YOD1, LGR4, TM4SF1, ENDOU, USP13, PSORS1C2, TOMM34, C1orf210, ADH7, KRT23, SPHK1, G0S2, KCTD4, ZNF629, CATSPERZ, LCK, KPLCE, SMPD3, APCDD1, GRHL3, HSPA4L, CXCL16, KRT7, COL6A1, PGLYRP3, PTPRZ1, C3, CEBPD, ANKRD35, TNC, TLR2, CAPNS2, CAB39, IL32, CEMIP2, CD70, TBC1D32, KBTBD3, GLIPR2, IL1B, TPRG1, ICOSLG, PORCN, PLA2G4D, IL1A, IGFBP2, SAV1, KRT79, SLC47A2, OTOP3, FMNL1, BTG2, UCP2, HMGN2, ORC6, CLDN17, CNN3, SERPINB2, LPXN, CDC25A, FBXL18, CSF1, NGFR, NDRG4, TCP11L2, GPAT3, PTBP2, CNNM4, UPK1A, SLC35A1, KIAA0513, EPO, EGLN3, MYEOV, STAT5A, FAM43A, KRT75, APOE, KCNH3, HAS2, HDAC4, MARCKS, BGN, SSPN, BANF1, GEM, TPBG, DLX5, ARG1, MAF, MARVELD3, ZNF395, MMAB, SOCS4, ZNF7, FOSL1, BID, ERBB3, L1CAM, SAA1, RUNX1, TINCR, SPRR1A, EHD1, ZNF584, IER3, CLDN1, PSMB9, CST6, FZD7, SCNN1B, S100A12, FOXM1, NFE2L3, CTHRC1, RHCG, ENC1, LRIG1, PNRC1, GJB2, LCE1C, PLA2G4B, EDN2, SAA2, IL22RA1, CCDC85B, LCE2B, KRT17, SPTSSB, SLC22A1, CGB5, AADACL2, ISG20, SLFN5, MKNK2, EML1, NANOS1, TMPRSS11D, ACKR3, PHGDH, LIPM, EPB41L1, POLM, IGFBP4, APOL6, CXCL8, AKR1B1, ASB9, CLCA2, PRR13, TMEM132A, CXADR, PNPLA1, PHLDA1, SIX4, TPST1, QPRT, IL37, LY75, CCDC28B, UPK3B, PYCR3, FLVCR2, CCND1, TOX2, LCE1E, TRIM7, EPCAM, ELFN2, PPP1R3C, CCPG1, GRB2, RPL36A-HNRNPH2, ST6GALNAC2, FAM8A1, VOPP1, MEIS1, CYYR1, PLBD1, SPRR5, GPR155, MUCL1, HTRA1, ALDH3A1, SPRR2G, MRPS24, NKX1-2, TMEM45A, NFKBIE, ARLN, SDR9C7, LCE2D, SLURP1, TAGLN, CXCL1, TMBIM1, SLC6A2, AQP3, AUNIP, ELOVL4, CXorf49, LCE2C, CDC25B, CMTM3, INHBA, KRT16, DBN1, BSPRY, SCNN1A, SERTAD4, HSPA1A, TNFAIP3, ATXN3, MMP17, UBASH3B, CCDC3, FETUB, GPRC5B, POLR1G, PSTPIP2, VIT, C1QTNF1, IRF1, ALDH1B1, MMP9, SERPINB3, TOE1, TMPRSS13, IL36RN, ZC3H12C, HERC6, AKR1C2, DDX60L, HPGD, EGR3, PCDH7, PPP2R2C, ATP6V1C2, THBS1, SPRR4, COTL1, DNAJB4, NT5DC3, ACOT7, LORICRIN, LRATD2, SPINK7, MYD88, NMU, SRGN, PDCD4, CRLF1, MARCHF3, AXL, WFDC5, SLC15A1, SAMHD1, PLAU, BIRC3, FOSL2, DLX3, OTUD1, UBE2L6, LIMD2, DEGS1, KRT5, TGM5, IFIT3, TP53INP1, RELB, CCN1, PLD6, DMKN, POLR2M, MAMDC2, HCFC1R1, CSTA, PSAPL1, PRMT2IP, CXCL6, RARG, RAPGEFL1, PAICS, FBLN1, ADAMTSL5, FLG, BLNK, COL6A2, ACER1, CD36, KRT37, LCE1A, CD74, MYCL, P2RX4, PLA2R1, KREMEN2, SESN3, PRODH, TLN2, CALHM6, VNN1, MAFB, GALK1, KRTDAP, CYP39A1, COL8A1, TGM1, SLURP2, EEF1AKMT3, ABHD6, PPP1R26, THEMIS2, KLHL21, DRAM1, SOCS2, ALDH1A3, ELOVL7, FYB1, SPOCD1, KRT2, IL38, MEGF6, CCL20, VSIG10L, LNX1, CXCL10, CCL5, MMP28, CDKN1C, CHML, PLA2G7, CERS3, CES4A, SERPINB4, NEDD9, GJC2, GNG2, ADAM8, TRAF1, WFDC2, FAM3D, ADSS1, CXCL3, ITGB6, BCL6, LY6G6C, RASA4, VSIG8, UBXN11, APOBEC3B, ALDH3B2, ADGRB2, KPRP, TGM2, TNF, DUSP1, MARCKSL1, HBEGF, SLITRK6, RAB31, CDC42EP3, MAP1LC3A, FLG2, ZNF365, NTSR1, MOB3A, NSG1, COL18A1, C15orf62, LCE2A, C1QL1, ZFYVE28, CAMK1D, CA12, SLC35F5, KCTD17, DCBLD2, ABCA1, NOTCH3, SLC39A2, TGFB2, SLC9A7, CCDC137, SPRR3, WFDC12, ATP12A, FIBCD1, TXLNG, MICB, DOK1, CLDN7, EMP1, SNCG, LYPD5, ARL5A, STARD5, PLEKHF1, DEGS2, KRT4, B3GNT7, PLA2G4E, DAG1, COL1A2, PDGFA, ZNF487, ZNF697, ZNF23, OVOL1, TUBB3, MECOM, MXI1, PKMYT1, PRXL2A, RNF222, HAL, PHKA2, GINS3, PLA2G4F, GSTA4, ABL2, KCNN4, THEM5, DLK2, PTGES, ARHGEF40, LYPD2, HCLS1, PLAUR, SERPINF1, RFC3, DSC1, VGLL1, CASP14, SHISA2, SPRR2E, TPPP3, UBE2C, CORO6, IGFL2, PLAG1, SCD, DSG1, CXCL11, ANKRD29, ZNF750, ALCAM, MCOLN3, KRT18, NINJ1, C5orf46, CSF2, ITGB2, LCE1F, GSDMA, FAM107B, ABLIM1, RDH12, CDHR1, DCDC2, TIMP2, LCE6A, ARHGAP4, SEMA4D, KRT8, ESYT3, DDIAS

Column: aging-15-205175-s002.xlsx-Supplementary_Table_2-Unnamed_1
Caption: mRNAs were identified in the cisplatin plus plumbagin group compared with the control group (**Supplementary Tables 1**)
Genes (677): GJB2, FAM3D, MAF, CD74, TGM2, TMEM45A, EPO, POLR2M, OTOP3, KRT5, KCTD4, G0S2, TNNT2, WFDC3, DCDC2, ZNF697, DDX60L, ADSS1, STOML1, TREX2, CXCL6, APOBEC3B, TINAGL1, MICB, ZNF7, PTPRZ1, APCDD1, CDKN1C, HAPLN3, MAPK12, POLM, ASCL2, GLIPR2, ANKRD29, INAFM2, ATP1B3, PLA2R1, POLR1G, SERPINB3, NGFR, MARCKSL1, CEBPD, SESN3, ARHGAP4, IL23A, ELOVL4, SPRR2G, FSTL4, CD70, SRGN, HDAC4, RASA4, APOE, PYCR3, CES4A, TNF, KRT18, LCE1A, CD36, ZNF365, ALDH3B2, CDC42EP3, SLC35F5, IL22RA1, USP11, MDK, RNF39, CHST11, TIMM10, ZNF23, LIMD2, TGM1, DIO2, SPHK1, LCE1B, RPL36A-HNRNPH2, INHBA, DRAM1, MUC20, CAMK1D, SMOC1, FUT8, ISM1, DCBLD2, S100A12, DUSP10, KRT2, SOD2, PHGDH, ARHGEF40, IER3, APOBEC3C, TPRG1, MKNK2, GSTA4, CST6, CXorf49, WFDC12, FBXO32, ITGB6, SERPINB2, TBC1D32, POU3F1, IFIT3, TP53INP1, PGLYRP3, NEDD9, NFKB2, PAX8, PLAUR, ALDH3A1, NKX1-2, MEGF6, SDR9C7, ROBO4, LORICRIN, RHOBTB3, RNF225, BMP2, KRT10, LCE1F, GPRC5B, NFKBIE, ADAMTSL5, SPRR1A, KLK11, OVOL1, SLC39A8, SPRR3, HOPX, FETUB, C1QL1, GJB6, IGFBP2, PLA2G4B, NOTCH3, FLVCR2, DSG1, AKR1C3, H2BC21, LRRN4, HK2, UCP2, SLC39A2, ZNF750, FMNL1, BGN, CCNG2, SMPD3, THBS1, LCE2A, MYEOV, PMEPA1, TLN2, PLA2G4D, SRPX, BSPRY, LRIG1, RARRES1, SOX2, MELTF, TUBB3, BPNT1, SPRR5, FOSL2, LPXN, SPTSSB, HCLS1, S100PBP, USP36, DLK2, EML1, EPHX3, ADM, KRT81, ENC1, TRIB3, APOBEC3G, CDHR1, NT5DC3, LRRC49, EGLN3, STAT5A, SSPN, BTG2, IL6R, ZNF487, SOCS2, AUNIP, EPCAM, SUN3, ODAPH, QPCT, E2F1, CLCA2, MACC1, CNNM4, TLR2, FAM43A, CCPG1, PRR13, SNCG, CGB5, WFDC5, SHISA2, COL1A2, TMPRSS13, MEIS1, CEMIP2, THEM5, VSIG8, DDIAS, SAMHD1, ELF5, AQP5, PHKA2, IL36B, ANXA9, LDLRAD4, FGF2, FOSL1, MARCHF3, GJC2, GPRC5A, ST6GALNAC5, PDGFA, HMGN2, PLA2G4E, LGALS9C, TMEM132A, CXCL10, PPP2R2C, PSTPIP2, ASPN, LCE2D, MMP28, ELFN2, SAA2, MECOM, DCAF16, KREMEN2, ADH7, KPRP, ARHGDIB, SCNN1A, CX3CL1, KRT75, CXCL8, LAYN, CMTM3, SAA1, SERTAD4, ENDOU, GALK1, LNX1, NANOS3, NPNT, DEGS1, PPP1R3C, IL1A, P2RX4, HSPA4L, RAPGEFL1, KLK14, CATSPERZ, TMEM156, RHCG, PLAU, TMBIM1, CYYR1, RFC3, AKR1B1, SPOCD1, CHML, ADRA1B, LYPD6B, GNG2, SAV1, HERC6, UBE2C, SIGIRR, ALCAM, SMPDL3A, PRXL2A, FYB1, PLBD1, CSF2, SCD, ASPRV1, PLA2G7, LCE1C, IRF1, PLAG1, NTSR1, CDSN, SLC15A1, DNAH17, PIK3C2B, VAV3, LIPN, CSF3, TRIM7, PLEKHF1, OTUD1, SIX4, ALOX12B, FXYD5, DEPP1, PTGES, RAB42, CTSC, NANOS1, EEF1AKMT3, AXL, LY6G6C, ORC6, COL6A2, ISG20, ALDH1A3, LCE2B, ALDH1B1, ANXA3, ELOVL7, TMEM171, HSPA2, KCNH3, CCL5, PDCD2L, GSAP, KRT6C, AQP3, ANKRD35, SERPINB4, AKR1C2, EMP1, LYPD5, TMEM45B, VOPP1, LY75, KRT8, SLC47A2, KRT78, MARCKS, SLC9A7, KRT4, NMRK1, FADS2, TOMM34, MUC15, ABLIM1, ANO8, CLDN17, TMPRSS11D, ZNF689, CCL20, CCND1, KPLCE, FLG, RNF222, KRT17, LGR4, DAG1, TMEM229B, PNRC1, LCK, AKR1C1, NEDD4L, ABCB9, ZNF584, LRATD2, IGFL2, PNPLA1, SPRR4, GDPD2, TP73, BNIP3, CSTA, PHLDA1, EGR3, ACER1, C3, PSAPL1, CSF1, CTHRC1, FBXL18, ABL2, SLITRK6, SLC35A1, CLEC2B, TXLNG, TOX2, RELB, RDH12, DOK1, CLDN1, FSTL1, CCDC85B, SLFN5, BLACAT1, CASP14, WFDC2, KIAA0513, SPRR2E, RUNX1, CHTF18, CHRNB1, SEMA4D, OTUB2, ZC3H12A, CCDC28B, PRMT2IP, FAM8A1, KCTD17, VGLL1, WNT4, C1orf74, KLHL21, DSC1, STARD5, PLA2G4F, PDCD4, APOL6, TPBG, NRG4, RNF227, MAFB, CXCL11, HTRA1, ATF5, LGALSL, CCDC137, CXCL3, COTL1, LCE6A, HCFC1R1, SPINK7, KRT7, USP13, TGFB2, UBXN11, L1CAM, TM4SF1, IGFBP4, HBEGF, SLC22A1, NDRG1, AADACL2, JMJD7, CYP4F22, BANF1, FOXM1, DLX3, CXCL1, FLG2, BHLHE41, KANSL1L, KRT37, MOB3A, KRT77, MCOLN3, GINS3, ZFAND3, PKMYT1, EVA1A, CERS3, ACKR3, BLNK, COL8A1, ABCA1, PRODH, PLAAT4, CGB8, SORD, EDN2, ADAM8, SOCS4, BIRC3, TGM5, MXI1, SBSN, KRT16, CRLF1, ZFYVE28, PTBP2, NINJ1, TP63, DBN1, ATXN3, RTKN2, ZC3H12C, SCNN1B, PET117, RGS9, DKK1, SYT7, PCDH7, UBE2L6, ATP12A, SLURP2, AZGP1, PCSK9, EHD1, RPTN, OLR1, RARG, FAM180A, CD83, SCCPDH, MYD88, AEN, CORO6, TNC, BID, ADGRB2, TPST1, DUSP1, ACP7, MUCL1, IL36RN, KRTDAP, SERPINA1, HS3ST1, THEMIS2, COL18A1, ABHD6, TSPAN15, TOE1, VIT, QPRT, CXorf49B, EVPLL, CAPNS2, PORCN, MRPS24, C1orf210, CAB39, PAICS, PLD6, FAM162A, HAS2, GRHL3, C15orf62, ERBB3, IL32, SLC44A4, PSMB9, LGALS9B, KYNU, CXADR, CLDN7, SLC2A1, IL37, GEM, UBASH3B, SCG5, FABP5, SRSF5, EPB41L1, CCN1, TPPP3, PSORS1C2, NDRG4, ZNF395, UPK3B, HSD17B2, ABCA12, BPIFC, KLK13, LIPM, TCP11L2, BRWD3, MBNL3, ZNF629, CALHM6, CXCL16, GSDMA, PPP1R26, HAL, MARVELD3, VSIG10L, DNAJB4, TM7SF2, CORO1A, DMKN, TRAF1, MAMDC2, ARLN, RORA, ICAM1, CA12, ZNF267, CNN3, KBTBD3, KRT23, RAB31, SPINK5, COL6A1, GRB2, FAM107B, IL38, LYPD2, UPK1A, PRSS22, SERPINB12, MAP1LC3A, PSCA, CMKLR2, GLIPR1, PRR5-ARHGAP8, GLRX, CDC25B, LGALS7, SERPINF1, CCDC3, LCE1E, POLA2, GPR155, ICOSLG, SLC15A3, GPAT3, KCNN4, DEGS2, KRT79, FBLN1, C1QTNF1, CLTRN, HSPA1A, IL1B, ESYT3, MMP9, FZD7, FGFR3, TIPE3, HPGD, POF1B, FGF5, TIMP2, LCE2C, RBM12, ARL5A, MMAB, SLC6A2, VNN1, ACOT7, ANTXR1, FIBCD1, NMU, PLK1, GPR15LG, MXD4, YOD1, MYCL, DLX5, ASB9, TINCR, SPRR1B, BCL6, NSG1, SOX9, ARG1, KRT1, KLK12, ST6GALNAC2, ITGB2, C5orf46, ATP6V1C2, GJA1, CDC25A, B3GNT7, NFE2L3, TNFAIP3, CYP39A1, CTSS, LCE1D, SLURP1, MMP17, TAGLN
